Source: Rummagene, which extracts columns of genes from supplementary tables. Genes are given as human symbols even where the study used another organism, and not in the table's order.

Genes (977): ABCA3, ABCF2, ABL2, ACAT2, ACBD5, ACIN1, ACOT7, ACTR10, ACVR1B, ADAM22, ADAR, ADD3, ADPGK, AGA, AHCYL1, AHRR, AICDA, AJUBA, AK3, AK4, AKIP1, ALDH2, ALDH4A1, ALDH6A1, ALDOA, ALDOC, ALG14, ALG9, ANK1, ANKHD1, ANKHD1-EIF4EBP3, ANKRD11, ANKZF1, ANO10, ANP32E, AP1AR, AP1B1, APLP2, ARAP1, ARHGAP11B, ARHGAP25, ARHGAP4, ARHGEF26, ARHGEF7, ARID4B, ARL15, ARMC10, ARMH1, ARPC4, ARPP21, ASAP3, ASB6, ASL, ASNS, ATAD3A, ATF4, ATF5, ATF7IP2, ATG12, ATG16L1, ATP1A1, ATP5F1A, ATP6V1G2, ATRN, ATXN2L, AURKC, B3GNT6, BAG6, BANP, BBC3, BBS1, BCAS4, BCAT1, BCL2L11, BCOR, BDKRB2, BEST1, BHLHE41, BMAL2, BMF, BPHL, BRI3, BRWD1, BTN3A1, BUD13, C19orf47, C1D, C1RL, C1orf216, C21orf91, C2CD4C, C3orf18, CA9, CAB39, CACNA1B, CADPS, CALCOCO1, CALML4, CALU, CAMK2D, CAMTA2, CANX, CAPNS1, CARS1, CASP8AP2, CBX4, CCDC120, CCDC28A, CCDC80, CCDC85A, CCL22, CCL3, CCND3, CCNDBP1, CCPG1, CCT3, CCT4, CCT6B, CD1C, CD22, CD24, CD46, CD53, CD59, CD79B, CD86, CDC42SE2, CDC6, CDH15, CDH17, CDK6, CEACAM1, CEBPB, CEBPG, CELF1, CEP120, CEP170, CEP57, CERT1, CES2, CFL2, CGREF1, CHAC1, CHD3, CHEK1, CHID1, CHMP4C, CHN2, CIITA, CIMIP2A, CIRBP, CITED2, CIZ1, CLDND1, CLEC2D, CLEC7A, CLGN, CLHC1, CLINT1, CLSPN, CLTA, CLTRN, CNOT12, CNOT2, CNOT4, CNPY1, COL14A1, COL4A2, COX11, CPD, CPEB2, CPSF7, CR2, CREB3L4, CRY2, CSDC2, CSDE1, CSF2RB, CSNK1E, CSRP1, CSTPP1, CTDP1, CTH, CTSB, CUX1, CX3CL1, CXCL16, CXCR4, CYBA, CYBC1, CYLD, CYP19A1, CYREN, CYS1, DAG1, DAXX, DCAF11, DCAF4, DCN, DCTN1, DCXR, DDIT3, DDT, DDX39A, DEGS2, DELE1, DEPTOR, DGKH, DHX35, DIPK2A, DKK2, DLGAP5, DMAC2, DMAC2L, DMD, DMKN, DMPK, DMXL2, DNAJC7, DNAL4, DNASE2, DNM2, DOK1, DOK4, DPP3, DPP7, DROSHA, DTL, DYNLL1, DYRK1A, E2F5, E2F8, EBF4, EEF1A2, EFCAB3, EGFR, EGLN3, EGR4, EIF1, EIF4G1, EIF4G3, EIF4H, EIF5A, ELAC2, ELP5, EML4, ENDOV, ENOSF1, ENSA, EPB41L2, EPS15, ERAP1, ERBIN, ERC1, ERMAP, ERN1, ERP29, ESRP1, ESRRG, ETF1, ETS1, EXD3, EXOC1, EZH2, EZR, FAM111B, FAM13B, FAM167A, FANCD2, FASN, FASTKD4, FBXO2, FBXO22, FBXO32, FBXO44, FCER2, FCGBP, FCRLA, FCRLB, FDFT1, FDPS, FGGY, FKBP5, FKBP9, FLII, FLNA, FLNB, FMN2, FOXJ3, FOXP1, FOXRED1, FRG2, FUT8, FXR1, FYTTD1, FZR1, GABPB1, GABRB3, GALNS, GART, GCLC, GCNT1, GEM, GEN1, GFOD1, GGA1, GGA3, GIGYF2, GIPC1, GJC1, GJC3, GK, GLG1, GLUL, GLYATL1, GM2A, GMPR2, GNAI2, GNAS, GNB3, GNG13, GOLGA8A, GPC5, GPI, GPR82, GPT2, GRAMD2A, GRK6, GSTO2, GTPBP3, GUCY1A1, GYS1, HCK, HDAC11, HDAC9, HELLS, HEPACAM2, HERPUD1, HES1, HILPDA, HINFP, HIVEP3, HLA-DOB, HMCN1, HMGCS1, HMMR, HNRNPA2B1, HNRNPA3, HNRNPD, HNRNPDL, HNRNPK, HOXA10, HOXB9, HOXC13, HSP90B1, HSPA8, HSPH1, HVCN1, ICA1L, IFFO1, IFT122, IFT80, IGSF8, IKBKB, IKZF3, IL10, IL17C, IL18R1, IL4R, IL6ST, IMPA1, IMPDH1, INHBC, INHBE, INPP5K, INSIG1, INTS11, INTS14, INTS6, INTS7, IPO8, IRAK1, IRF3, IRF5, IRF9, ISG20, ISYNA1, ITGAE, ITGAV, ITGB1, ITIH4, ITPR3, JPH2, KCNJ11, KCNN3, KDM2A, KIAA1217, KLC4, KLF15, KLHL29, KLHL5, LAMC3, LARP4, LAS1L, LBR, LCOR, LDHA, LDLR, LEF1, LETMD1, LIMA1, LIN54, LITAF, LMF1, LMNB1, LMO2, LPAR4, LRATD2, LRP2, LRP8, LRRC2, LRRC32, LRRC56, LRRFIP1, LSS, LTBP1, LUC7L2, LYPD6B, LYRM9, M6PR, MACC1, MAFF, MAGED2, MAN1B1, MAN2C1, MAP3K10, MAP3K7, MAPK8IP2, MAPRE2, MAT1A, MAX, MBD1, MBNL3, MCFD2, MCM4, MCMBP, MDGA2, MDH1, MDP1, MEF2B, MEIG1, MELK, MEST, METRNL, MFAP3, MFAP4, MGAT3, MGLL, MIA2, MIB2, MICAL3, MID1IP1, MIF4GD, MKI67, MLH1, MNAT1, MON1A, MORF4L2, MOSPD3, MRPL39, MS4A14, MTERF4, MTF2, MTFR1L, MTHFD2, MTX3, MXD4, MXI1, MYB, MYL6, MYO1B, N4BP2L1, NAALADL1, NADK2, NAPA, NASP, NATD1, NCALD, NCAM1, NCDN, NCOA7, NDC1, NDOR1, NDRG1, NDUFAF3, NDUFS1, NEBL, NEGR1, NEK1, NEK11, NEK6, NF2, NFATC2, NFE2L1, NFIA, NFKBIL1, NIBAN1, NINJ1, NIPA1, NIPA2, NKIRAS2, NKRF, NKX3-2, NLK, NLRP1, NLRP4, NLRP6, NOMO2, NONO, NOP2, NOTUM, NPEPL1, NPL, NR1D2, NREP, NRL, NSD2, NSUN4, NUDT2, NUDT4B, NUP98, NUSAP1, NXPE3, OAS2, OASL, ODF2, OPRL1, ORC1, ORC4, OTUD1, OXR1, P2RY8, P4HA1, PABPC1L, PABPC4, PACS2, PAICS, PALMD, PANK2, PARP15, PARP3, PARP6, PARP9, PAXBP1, PBX3, PCBP4, PCED1A, PCGF5, PCK2, PCOLCE2, PDE4D, PDHA1, PDK2, PDPK1, PECAM1, PES1, PEX11B, PEX16, PEX26, PEX5, PFDN5, PFKFB4, PFKP, PFN2, PGAP2, PHACTR1, PHF8, PHGDH, PHKA1, PHLDA1, PI4KB, PIGA, PIGZ, PIK3R5, PILRA, PIM2, PIP5KL1, PKM, PLA2G4C, PLAAT4, PLAGL1, PLCB3, PLD2, PLEKHG4, PLIN1, PLIN3, PLK4, PLPP7, PLVAP, PML, PNPLA8, POC1B, POFUT4, POLL, POLR3B, POT1, POU2AF2, POU2F3, PPAN-P2RY11, PPARD, PPARG, PPARGC1B, PPFIA4, PPFIBP2, PPHLN1, PPIE, PPP1R12B, PPP2R1A, PPP2R1B, PPP2R5A, PPP2R5D, PPP3CA, PPP6R2, PPP6R3, PPT1, PQBP1, PRKRA, PRNP, PROM1, PRR15L, PRSS8, PRUNE2, PRXL2B, PSAT1, PSMA8, PSMB2, PSMD1, PTAFR, PTBP1, PTCRA, PTK2B, PTPA, PTPN12, PTPN22, PTPN6, PTPRT, PYCR1, QTMAN, RAB11A, RAB26, RAB27A, RAB37, RAB40C, RAD17, RAD23B, RAD51C, RAP1B, RAP1GDS1, RAPGEF1, RARG, RASGRP2, RASL10B, RASSF4, RASSF7, RBAK, RBBP5, RBBP7, RBCK1, RBFOX2, RBM14-RBM4, RBM28, RBM39, RBM4, RBMX, RBPJ, RELA, RELB, REPIN1, REPS2, RFC3, RFFL, RGS1, RGS16, RGS3, RHBDL1, RHCE, RIMS2, RIMS3, RIOK1, RIPOR2, RNF138, RNF14, RNF146, RNF166, RNF185, RNF187, RNF38, RNF40, RNF41, RPH3AL, RPL10, RPL14, RPL15, RPL17, RPL31, RPL32, RPL34, RPL36A-HNRNPH2, RPLP2, RPS10-NUDT3, RPS19BP1, RPS21, RPS24, RPS27, RPS28, RPS29, RPSA2, RPTOR, RRBP1, RREB1, RUBCNL, S100A4, S100Z, SAMD4A, SARDH, SAT1, SATB1, SATB2, SCD, SDCBP2, SDR16C5, SEC14L1, SEC14L5, SEC24A, SEC61A2, SEMA4D, SERTAD3, SESN2, SET, SF1, SGK3, SGO1, SH2B1, SH3BP5, SH3KBP1, SH3TC1, SHFL, SHMT2, SIRT1, SLAMF6, SLC10A3, SLC12A2, SLC12A4, SLC12A6, SLC1A2, SLC1A5, SLC24A1, SLC25A25, SLC25A6, SLC29A3, SLC30A5, SLC39A8, SLC39A9, SLC3A2, SLC41A3, SLC43A1, SLC43A3, SLC46A3, SLC4A2, SLC5A3, SLC66A2, SLC6A6, SLC6A9, SLC7A5, SMAD3, SMAP2, SMARCA4, SMC2, SMG7, SMIM26, SMIM29, SMIM8, SMN2, SMPD4, SMUG1, SNAI3, SNTB1, SNX10, SNX12, SNX8, SOCS1, SOCS5, SORBS2, SORD, SOX8, SP100, SP110, SPARCL1, SPATA2, SPATA20, SPATA6, SPATS2L, SPECC1, SPIRE2, SPMIP7, SPNS3, SPOCD1, SRC, SRRT, SRSF10, SRSF6, SSPN, SSR4, ST3GAL3, STAG2, STARD3, STARD4, STAT4, STAU2, STC2, STK32C, STRADA, STS, STX16, SUCLG2, SUGP2, SUMF1, SUSD3, SUV39H2, SYCE1L, SYNCRIP, SYNE2, SYNGR1, SYTL1, TAPBP, TBC1D1, TBC1D16, TBC1D8, TBCK, TBL1X, TCERG1, TCF12, TCF4, TCOF1, TCTN1, TEC, TEX10, TFDP2, TFG, TGFBR1, TGFBR3, TGOLN2, THRA, THSD4, THSD7B, TK2, TLK1, TMC4, TMED7-TICAM2, TMEM129, TMEM161A, TMEM219, TMEM268, TMEM37, TMTC1, TMUB2, TNF, TNFAIP3, TNFAIP8, TNFRSF13B, TNFRSF17, TNFSF13, TNK2, TNPO2, TNRC6B, TNS1, TOM1, TP53, TP53INP2, TPD52L2, TPRG1L, TRAF3, TRAPPC5, TRAPPC6A, TREML2, TRIB2, TRIB3, TRIM41, TRIM55, TSLIG3B, TTLL1, TUBA1A, TUBA1C, TUBD1, TUBGCP2, TXN, TYMS, UBA1, UBA5, UBA52, UBE2D3, UBE2E1, UBP1, UBR7, UBXN6, UHMK1, ULBP1, UNKL, UQCRHL, URI1, UROD, UTP14A, VCF2, VEZT, VPS13A, VPS16, VPS35L, VRK2, WAC, WARS1, WASF2, WASF3, WBP1, WDHD1, WDR44, WDR45, WDR5, WDR86, WIPI1, WNK2, WNK3, WNT10A, WNT7B, WTAP, WWC3, WWP2, XPNPEP1, XRCC2, YAF2, YIF1B, YIPF1, YIPF2, YPEL2, YPEL3, YPEL5, YTHDF2, ZBED1, ZBTB14, ZBTB20, ZDHHC4, ZDHHC8, ZEB1, ZFAND2A, ZFX, ZFYVE27, ZFYVE28, ZGPAT, ZMYM2, ZNF182, ZNF219, ZNF268, ZNF331, ZNF410, ZNF423, ZNF513, ZNF573, ZNF580, ZNF581, ZNF655, ZNF706, ZNF74, ZNF780A, ZNF790, ZNF829, ZNF83, ZPLD1, ZWINT
Column: pone.0124638.s015.xlsx-3vs4-sign-gene

Paper: PMC4487896 (part 8 of 8)
